Paper: PMC5858469
Source: Rummagene, which extracts columns of genes from supplementary tables. Genes are given as human symbols even where the study used another organism, and not in the table's order.

Column: v1.xml-Table_2-Nominal_gene_attribution
Genes (17): CAND2, CAV1, CEP68, GJA1, HCN4, KCNJ5, KCNN2, NEURL1, NTMT2, PITX2, PRRX1, SH3PXD2A, SYNE2, SYNPO2L, TBX5, WNT8A, ZFHX3

Column: v1.xml-Table_2-Top_eQTL_Gene; v1.xml-Table_2-Top_eQTL_Symbol
Genes (19): ASAH1, ATP5MK, CAND2, CAV1, CEP68, CEP85L, CKS1B, FAM13B, FANCC, FKBP7, GJA1, KCNN2, MYOZ1, PRRX1, REC114, SH3PXD2A, SNRNP27, SYNE2, TBX5
